Gene lists read by software from the paper's tables and supplementary files (Rummagene). Names were converted to human gene symbols, whatever the organism studied; row order is not kept.

Genes (5): CAT, GPX3, GPX8, PIN1, SOD1
Column: plants-14-01889.nxml-Table_3-Gene_Symbol

Paper: PMC12196556
